Paper: PMC10051215
Source: Rummagene, which extracts columns of genes from supplementary tables. Genes are given as human symbols even where the study used another organism, and not in the table's order.

Column: microorganisms-11-00671.nxml--Host_PRR
Genes (12): NOD1, CD209, NLRP4, NLRP10, TLR9, DCLK3, NOD2, TLR7, CLEC4D, NR3C2, TLR4, TLR6
